Gene lists read by software from the paper's tables and supplementary files (Rummagene). Names were converted to human gene symbols, whatever the organism studied; row order is not kept.

Genes (324): ABCC2 ACLY ACOT9 ACTR1A ADAR AIFM1 AKR1B1 AKR1B10 AKR1C3 ALDH1A1 ALDH3A1 ALDH3B1 ALYREF AP2B1 AP2M1 AP2S1 ASPH AZGP1 BAG2 BANF1 BAZ1B BCLAF1 BMS1 BRIX1 BUB3 CALML5 CALR CANX CAPZA1 CAPZA2 CAV1 CAVIN1 CBX3 CBX5 CCT4 CDC42 CDC5L CEBPZ CETN2 CHMP2A CKMT1A CLINT1 CMAS CREB1 CSNK1A1 CSRP1 CTNNA1 CTTN DAPK1 DAPK3 DAZAP1 DCD DDX17 DDX21 DDX39A DDX3X DDX6 DECR2 DHX15 DHX9 DKC1 DNAJA1 DNAJA2 DNAJA3 DSC1 EBNA1BP2 EEF1A1 EEF1B2 EEF1D EEF2 EHD1 EHD2 EIF2AK2 EIF2S1 EIF3D EIF4A1 EIF4A3 EIF5A EIF5B ELAVL1 EMD EMG1 ENO1 EPS8 EXOSC2 EXOSC3 EXOSC6 FASN FBL FCF1 FHL2 FUS FXR1 FXR2 G3BP2 G6PD GAR1 GNL3 GPI GTF2I GTPBP4 H1-0 H1-2 H1-3 H1-4 H1-5 H2AC20 H2AX H2AZ2 H2BC18 H2BC26 H3-7 H4C1 HACD3 HADHB HEATR1 HIP1 HKDC1 HMGA1 HMGN1 HNRNPA0 HNRNPA2B1 HNRNPA3 HNRNPAB HNRNPD HNRNPF HNRNPH1 HNRNPH2 HNRNPK HNRNPR HNRNPU HNRNPUL1 HSP90AA1 HSP90AB1 HSP90B1 HSPA5 HSPA8 HSPA9 HSPB1 IFI16 IFIT1 IGF2BP1 ILF2 IQGAP1 ISG15 IST1 ITGB4 ITPR3 KAT7 KHDRBS1 KPNB1 LDHA LDHB LEMD2 LGALS1 LGALS3 LIG3 LMNA MACROH2A1 MACROH2A2 MAGOH MCU MECP2 METAP1 MKI67 MLPH MSH3 MSN MTHFD1 MTREX MTX2 MVP MX2 MYBBP1A NAMPT NAT10 NCBP2 NOL11 NOL6 NONO NOP56 NOP58 NPM1 NQO1 NUCLEOLIN NUMA1 NUP205 OAS3 OASL PABPC1 PCBP1 PCBP2 PDCD11 PDIA3 PDLIM7 PGAM5 PGD PGK1 PHB1 PHF5A PICALM PIP PKM PLCD3 PNO1 PPIA PPIB PPP1CB PPP1CC PPP1R12A PPP2R1A PRDX1 PRKRA PRPF40A PSIP1 PURA PWP2 RAB10 RAB11A RAB1A RAB5A RACK1 RAD23B RAN RBM14 RBM25 RBM47 RBM8A RBMX RCN1 RFC1 RFC2 RFC3 RHOC RPL21 RPL28 RPN2 RPS16 RPS6 RRP1 RRP7A RRP8 RTCB RUVBL1 RUVBL2 S100A11 S100A9 SAMM50 SAP18 SCD SEC61B SERBP1 SERPINB12 SERPINB3 SF3A1 SF3B1 SF3B2 SF3B3 SFPQ SHMT1 SLC25A10 SLC2A1 SMARCA5 SMC3 SND1 SNRPC SNRPD3 SNU13 SPTBN1 SQSTM1 SRC SRP14 SRP9 SRRM1 SRRT SRSF1 SRSF3 SRSF5 SRSF6 SRSF7 SRSF9 SSBP1 SSRP1 STAT1 SUPT16H SYNPO TAF15 TFAM TGM2 THOC6 THRAP3 TIMM50 TJP2 TKT TOP1 TOP2A TOP2B TPI1 TPM1 TPM3 TPM4 TRA2B TRAM1 TRIM25 TSPO U2AF1 U2AF2 UBTF UCHL1 USP10 UTP11 UTP3 VASP VIM WDR43 XRCC5 XRCC6 YBX1 YWHAB YWHAE YWHAQ YWHAZ YY1 ZC3HAV1
Column: pnas.2206046119.sd01.xlsx-Sheet1-Gene_Symbol

Genes (208): ABCA8 ACAT2 ADAM12 ADSS1 ALDH1L2 ANKRD22 ANLN ANO3 AOX1 AP1S3 AP3B2 APAF1 ARHGAP11A ASF1B ASNS ASPM ATAD2 BAMBI BASP1 BEX2 BLM BMP6 BRCA1 BRCA2 BUB1B C19orf12 C1QTNF6 C1orf116 C6 CA5B CADM2 CCBE1 CCDC43 CCNB1IP1 CCND1 CD38 CDC25A CDC45 CDC6 CDCA5 CEACAM7 CEMIP CENPF CIP2A CIT CLGN CLSPN COL5A2 CPA4 CPNE7 CRISP3 CXCL1 CXCL5 CXCL8 DCDC1 DDIT3 DDX60 DHCR7 DHFR DHRS2 DIAPH3 DMGDH DNER DOCK8 DPYSL3 DTL E2F2 E2F7 EBP EHF EMP1 ERCC6L ESPL1 EXO1 F2RL2 F5 FADS2 FAM111B FANCI FAXDC2 FBN2 FEN1 FGFBP1 FUT1 GABRA5 GALNTL6 GAS7 GFRA1 GINS1 GLP2R GPRC5A GPRC6A GPX2 GRAMD1B GTSE1 HAVCR1 HJURP HMGA2 HMGB2 HMGCR HMGCS1 HMOX1 IFI44 IFI6 IFIT1 IGFBP5 IL33 INHBE IQGAP3 IRS2 ITGA6 ITGB8 KCNE4 KIF11 KIF14 KIF20A KIF4A KNL1 KRT4 LAMP3 LMNB1 LRP8 LUM MACROD2 MAML2 MAP7 MAPK4 MCM10 MCM4 MGAM MGAM2 MKI67 MUC13 MX1 MYBL2 MYORG NAV3 NCAPG NCAPG2 NCKAP5 NDRG4 NET1 NIBAN1 NMNAT2 NR4A3 NUPR1 NXPE2 OAS1 OAS2 OAS3 OR51E1 ORC1 PC PCK2 PCLAF PCSK5 PCSK9 PEG10 PHGDH PLEKHS1 PLK1 POLQ PPIF PPP2R1B PRKN PRR11 PRSS23 PSAT1 RAB3B RP2 RRM2 SAMD9 SAMD9L SAMHD1 SAT2 SCEL SERPINB8 SERPINE1 SH3TC2 SHCBP1 SKP2 SLC35B4 SLC43A1 SLC6A14 SOX9 SPAG5 SPX SQLE STAMBPL1 STC1 STC2 TACC1 TAOK2 TCF4 TICRR TK1 TNFSF15 TP63 TPX2 TRIB3 TRIM29 TRPM6 TUBA1B TUBB TXNIP ULBP1 ZNF367 ZWINT
Column: pnas.2206046119.sd03.xlsx-Sheet1-Gene

Paper: PMC9231605
